Paper: PMC9152098
Gene lists read by software from the paper's tables and supplementary files (Rummagene). Names were converted to human gene symbols, whatever the organism studied; row order is not kept.

Column: fpubh-10-914193.nxml--Unnamed_1
Caption: from previous studies, and these regulators contain 9 writers, 15 readers, and 2 erasers (**Table 1**)  m6A modification regulators and their major biological functionsMETTL3METTL14METTL16WTAPVIRMARBM15RBM15BCBLL1ZC3H13YTHDC1YTHDC2YTHDF1YTHDF2YTHDF3HNRNPCFMR1LRPPRCHNRNPA2B1IGFBP1/2/3IGF2BP1ELAVL1RBMXALKBHFTO
Genes (23): YTHDF3, FMR1, WTAP, METTL3, HNRNPA2B1, HNRNPC, CBLL1, ALKBH1, IGF2BP1, YTHDC2, RBM15B, ELAVL1, YTHDC1, ZC3H13, VIRMA, RBMX, LRPPRC, YTHDF1, YTHDF2, FTO, RBM15, METTL16, METTL14
